Paper: PMC7111325
Source: Rummagene, which extracts columns of genes from supplementary tables. Genes are given as human symbols even where the study used another organism, and not in the table's order.

Column: mmc2.xlsx-Tabelle1-Gene_names
Caption: overexpressing human TRPML3-YFP [25,51]. Proteomic datasets are available in the supplement (Supplementary Table 1, **Supplementary Table 2**)  Supplementary Table 2Processed data of SILAC immunoprecipitation experiments
Genes (339): ABCB1 ABCF1 ACACA ACLY ACTG1 ACTN4 ADSS2 AHCY AIF1L ALDH18A1 ALDH7A1 ALDOA ANXA11 ATP1B3 ATP5F1A ATP5F1B ATP6V0A1 ATP6V1A ATP6V1E1 AZGP1 BAG2 BOLA2 BSG BUB3 C1QBP CAD CAND1 CANX CAPZA1 CAPZA2 CAPZB CBR1 CBS CCT2 CCT3 CCT4 CCT5 CCT7 CCT8 CFL1 CIAO3 CKB CLCF1 CLTC CNN3 COASY CRKL CSE1L CSK CSRP2 CSTB CTPS1 CTTN DCD DCTPP1 DDB1 DDX1 DDX17 DDX5 DEK DHX9 DLD DNAJC10 DNPEP DPYSL3 DSP DUT DYNC1H1 EEF1G EEF2 EFTUD2 EIF4G1 ENO1 EPRS1 ERO1A ERP44 EZR FARSA FARSB FASN FKBP4 FLNA FLOT1 FN3KRP FSCN1 GAPDH GART GATD3 GBP1 GEMIN5 GFPT1 GGCT GLOD4 GLRX3 GMPS GNB1L GOT2 GPI GPX4 GSR GSTM3 GTF2I H4C1 HADHA HAGH HDAC6 HNRNPA2B1 HNRNPAB HNRNPD HNRNPF HNRNPH1 HNRNPK HNRNPM HNRNPU HPRT1 HSD17B10 HSDL2 HSP90AA1 HSP90AB1 HSP90B1 HSPA14 HSPA4 HSPA5 HSPA8 HSPA9 HSPD1 HSPH1 HUWE1 IAH1 IARS1 IMPDH2 INPP5K IPO5 IQGAP1 IRS4 ISOC2 ISYNA1 JUP KARS1 KHSRP KIF2C KPNA2 KPNB1 KRT1 KRT10 KRT14 KRT16 KRT17 KRT2 KRT5 KRT6A KRT6C KRT9 LANCL1 LANCL2 LDHA LDHB LIN7C LRPPRC LSM14A LYPLA2 MAP4 MAT2A MAT2B MCCC2 MCM3 MCM5 MCM7 MCMBP MCOLN3 MDH1 MDH2 MIF MSH2 MTHFD1 MTHFD1L MYH10 MYH9 MYO6 NACA NAP1L1 NCKAP1 NME1 NPM1 NSUN2 NUCLEOLIN NUDC NUDT16L1 NUP155 OPA1 PA2G4 PAICS PARK7 PARP1 PCBP1 PCBP2 PCMT1 PDCD2L PDCD4 PDCD6IP PDIA3 PDIA4 PDIA6 PEBP1 PEF1 PELO PEPD PFAS PFKP PFN1 PFN2 PGD PGK1 PGLS PHB1 PHB2 PHGDH PKM PLPBP PLS3 PM20D2 PPA1 PPIA PPIB PPP2R1A PPP2R2A PPP5C PRDX1 PRDX2 PRDX3 PRDX6 PRKDC PRMT1 PRMT5 PRPF19 PSMA3 PSMA5 PSMB1 PSMB5 PSMB6 PSMC2 PSME2 PSME3 PTBP1 PTER PTGES3 PTPN11 RAN RARS1 RCC2 RNPEP RPL11 RPL12 RPL13 RPL14 RPL17 RPL18A RPL22 RPL27 RPL38 RPL5 RPL7A RPL8 RPS11 RPS12 RPS13 RPS14 RPS15A RPS16 RPS18 RPS19 RPS2 RPS20 RPS24 RPS25 RPS27L RPS3 RPS3A RPS5 RPS7 RPS9 RTCB RUVBL1 RUVBL2 S100A8 SDHA SEC23A SEC23B SEC24C SERBP1 SET SF3B2 SF3B3 SFPQ SHMT2 SLC16A1 SMC2 SMC4 SNRNP200 SNRPA1 SOD1 SPTBN1 STIP1 STOM TADA2B TAGLN2 TARS1 TARS2 TCP1 TK1 TOP1 TPI1 TRAP1 TRIM25 TRIM28 TTLL12 TUBB TUBB2B TUFM TXNDC5 UBA1 UBA6 UBE2M UCHL1 USP5 USP9X VARS1 VCL VCP VIM XPO1 XPO5 XRCC5 XRCC6 YWHAB YWHAE YWHAQ YWHAZ ZNF207

Column: mmc4.xlsx-Tabelle1-TRPML2; mmc3.xlsx-MCOLN2-Unnamed_1
Caption: in Supplementary Table 3. The analysis worksheet of mutual interaction partners is accessible in **Supplementary Table 4**  Supplementary Table 4Analysis of mutual endolysosomal cation channel interactions
Genes (24): CLEC2B DNAJB9 FUT8 GOLIM4 LETMD1 LY6D MAN2A2 MCOLN1 MCOLN3 MTCL3 OSGEPL1 PDF PDZD8 POTEF PTPRD RAB9A RHBDD1 SHPK SRC STX16 TMUB1 TTC28 UFSP2 UTRN

Column: mmc4.xlsx-Tabelle1-TRPML3; mmc3.xlsx-MCOLN3-Unnamed_1
Genes (99): ABCA3 ABCB1 ABHD16A AIF1L ATP13A2 ATP1A1 ATP1A2 ATP1A3 ATP1B3 ATP2A3 ATP5F1A ATP5F1B ATP6V0A1 ATP6V1A ATP6V1B1 ATP6V1B2 ATP6V1E1 ATP8B2 BAG2 BPNT2 BSCL2 BSG BTN3A3 CANX CCR6 CLCN7 COA1 CYB5R1 CYP51A1 DAGLA DCAKD DHRS7 DNAJC11 DPY19L4 ERMP1 ERP44 FLOT1 FYN GABRB3 GET1 GPAA1 GRAMD1A H3-3A H3-4 H3-5 H3-7 H3C1 H3C15 H4C1 HAGH HDAC6 HLA-C ITGA6 KCNJ8 KCNQ5 LCK LSR MCOLN1 MCOLN2 MCOLN3 MFAP3 MYO6 PACC1 PGAP1 PHB1 PHB2 PIGO POMGNT1 PXYLP1 RDH11 RETSAT RNF130 SCAP SEMA4C SGPP1 SLC12A2 SLC12A9 SLC16A1 SLC27A3 SNX14 SRC SRGAP1 SRGAP2 SRPK2 ST7L STOM THEM6 TMEM131 TMEM131L TMEM177 TMEM219 TMEM59L TMX4 TTC17 TUSC3 UPK3BL1 VIM WLS YES1

Column: mmc4.xlsx-Tabelle1-TPC1
Genes (97): ALDOA ANXA1 ANXA11 ANXA2 ANXA3 ANXA4 ANXA5 ANXA6 ANXA7 AQP1 ATP1A1 ATP2A2 ATP6V0C ATP6V1C1 ATXN2L AUP1 BAG2 CAP1 CERS2 CHMP2B CHMP3 CHP1 CIP2A EIF3H ESYT2 FITM2 GDI2 GPHRB GRIK1 HACD3 HAX1 HSP90AA1 IST1 LAMP2 LMAN2 LMNA LPAR1 MRS2 MTOR MYH9 NUDT7 PGRMC1 PHB2 PMEL PNKD POPDC2 PPA1 PPP2R1A PRDX1 PRDX4 PRDX6 RAB11A RAB7A RCN2 RELCH SERINC1 SFXN1 SFXN2 SFXN4 SIGMAR1 SLC1A5 SLC25A5 SLC25A6 SLC3A2 SLC7A5 STX12 STX16 STX18 STX7 STX8 SURF4 SYNGR2 THEM6 TM9SF1 TM9SF2 TM9SF3 TMCO1 TMED1 TMED10 TMED2 TMED3 TMED4 TMED5 TMED7 TMED9 TMEM161A TMEM165 TMEM171 TMEM33 TNFRSF19 TNFRSF1A TPCN2 VCP VDAC1 VDAC2 VDAC3 VTI1B

Column: mmc4.xlsx-Tabelle1-TPC2
Genes (155): ACP2 AGBL5 ALDOA ANKRD27 ANXA1 ANXA11 ANXA2 ANXA3 ANXA4 ANXA5 ANXA6 ANXA7 AP3B1 AP3D1 AP3S1 APPL1 ARL8B ARRB2 ATP1A1 ATP6V0D1 ATXN2L AUP1 B4GALT5 BAG2 BAG6 BCAP31 BMPR1A CAP1 CD320 CERK CERS2 CHP1 CLCN3 CPD CSNK1G3 DAGLB DDOST DENND6A DIP2A EBP EHD4 FBXO10 FGFR1 FITM2 GDI2 HACD3 HAX1 HBS1L HK3 HMGB2 HSP90AA1 LANCL1 LGALS3 LMAN1 LMAN2 LMNA LRP10 MAP2K7 MAPRE1 MRS2 MTOR MYH9 MYL12B NDFIP1 NOMO1 NOMO3 OCRL OSBPL11 PCDH9 PGRMC1 PHB2 PI4K2A PI4K2B PIGK PNKD PPA1 PRDX1 PRDX4 PRDX6 PTPRA PTPRD RAB11A RAB11B RAB14 RAB1A RAB1B RAB35 RAB5A RAB6B RAB7A RCN2 RELT RNF149 RPN1 RRAGB RTN4 SCAMP3 SCFD1 SEPTIN9 SFXN1 SFXN2 SFXN4 SHMT1 SIGMAR1 SLC25A5 SLC25A6 SLC3A2 SLC7A5 SNAP23 SNX17 STX12 STX16 STX18 STX6 STX7 SURF4 SYNGR1 SYNGR2 TES TFRC TLCD4 TM9SF1 TM9SF2 TM9SF3 TMED1 TMED10 TMED2 TMED3 TMED4 TMED5 TMED7 TMED9 TMEM154 TMEM165 TMEM33 TMX1 TPCN1 TRAPPC5 TRAPPC8 TSR3 TVP23C USP32 USP8 UXS1 VAMP2 VAMP3 VDAC1 VDAC2 VDAC3 VPS45 VTI1B WDR11 WDR44 ZDHHC18 ZRANB3

Column: mmc4.xlsx-Tabelle2-Unnamed_0; mmc4.xlsx-Tabelle_3_-_Raw-Unnamed_0; mmc4.xlsx-Tabelle3_-_Processed-Unnamed_0
Genes (473): ABCA3 ABCB1 ABHD16A ACOD1 ACP2 ADAM23 ADCK1 AGBL5 AGRN AIF1L AIMP1 AJM1 ALDH1L1 ALDOA ALPI ALPK1 ANKRD27 ANXA1 ANXA11 ANXA2 ANXA3 ANXA4 ANXA5 ANXA6 ANXA7 AOPEP AP3B1 AP3D1 AP3S1 APC APPBP2 APPL1 AQP1 ARID3B ARL14EP ARL8B ARRB2 ATP13A2 ATP1A1 ATP1A2 ATP1A3 ATP1B3 ATP2A1 ATP2A2 ATP2A3 ATP5F1A ATP5F1B ATP5PO ATP6V0A1 ATP6V0C ATP6V0D1 ATP6V1A ATP6V1B1 ATP6V1B2 ATP6V1C1 ATP6V1E1 ATP6V1G3 ATP8B2 ATXN2L ATXN3 AUP1 B4GALT5 BAG2 BAG6 BCAP31 BMPER BMPR1A BPNT2 BSCL2 BSG BTBD2 BTN3A3 CANX CAP1 CAPZA1 CCDC27 CCDC62 CCNJ CCR6 CCT6A CD320 CDC42 CDH9 CELSR2 CEP290 CEP85L CERK CERS2 CHCHD5 CHMP2B CHMP3 CHP1 CHRNB2 CIP2A CLCN3 CLCN7 CLEC2B CLK3 CMPK1 CMYA5 COL9A2 COPB1 CPD CSGALNACT2 CSNK1G3 CTSB CYB5R1 CYP51A1 DAGLA DAGLB DCAKD DCHS1 DDI1 DDOST DDX41 DDX6 DENND6A DHRS7 DHX38 DIP2A DLG2 DLG5 DNAJB1 DNAJB9 DNAJC11 DPY19L4 DSG2 EBP EHD4 EIF3H ELP4 EPHA6 EPN2 ERGIC3 ERMP1 ERP44 ERRFI1 ESYT2 FAM227A FBN1 FBXO10 FBXW12 FGFR1 FITM2 FLOT1 FRMD5 FUT1 FUT8 FYN GABRB3 GALNT16 GAPDH GDI2 GET1 GHITM GJA1 GLIS1 GOLIM4 GPAA1 GPHRB GPR179 GPR21 GRAMD1A GRIK1 H2BC1 H3-3A H3-4 H3-5 H3-7 H3C1 H3C15 H4C1 HACD3 HAGH HAUS6 HAX1 HBS1L HCLS1 HDAC6 HEG1 HEMGN HHIPL2 HK3 HLA-C HMCN2 HMGB2 HSP90AA1 HSPA5 HTATSF1 HTR6 ISLR2 IST1 ITGA6 ITGB1 ITPKB KANSL3 KCNG2 KCNJ8 KCNQ5 KIAA1549L KIAA1958 KLHL10 LAMP2 LANCL1 LAPTM4B LCK LETMD1 LGALS3 LMAN1 LMAN2 LMNA LPAR1 LRP10 LRSAM1 LSR LY6D MAGEB16 MAN2A2 MAP2K7 MAPK3 MAPRE1 MCOLN1 MCOLN2 MCOLN3 MCPH1 MEP1A MFAP3 MMP14 MRPL55 MRS2 MT-ATP6 MT-ND1 MT-ND5 MTCL3 MTOR MYH9 MYL12B MYL6 MYL6B MYO6 NABP1 NANOS2 NAV1 NCOR2 NDFIP1 NDUFA8 NEMP1 NFATC4 NICN1 NLRP10 NME1 NOMO1 NOMO3 NUDT7 OAT OCRL OSBPL11 OSBPL7 OSGEPL1 P3H2 PACC1 PAPSS1 PCDH1 PCDH19 PCDH9 PCDHGA2 PCDHGA5 PDF PDZD8 PEA15 PEAR1 PEX16 PGAP1 PGRMC1 PHB1 PHB2 PI4K2A PI4K2B PIGK PIGO PIP5K1A PLXND1 PMEL PNKD POGZ POMGNT1 POPDC2 POTEF PP2D1 PPA1 PPP1R14D PPP2R1A PPP2R3A PRDX1 PRDX4 PRDX6 PSMB2 PSMD1 PTPRA PTPRD PXMP2 PXYLP1 RAB11A RAB11B RAB14 RAB1A RAB1B RAB35 RAB5A RAB6B RAB7A RAB9A RAC2 RARG RCN2 RCOR1 RDH11 RELCH RELT RETSAT RGS19 RHBDD1 RNF130 RNF149 RPL14 RPL4 RPN1 RPS27L RRAGB RSBN1 RTN4 RUNX2 SARNP SCAMP3 SCAP SCFD1 SCN10A SCN5A SEC22A SEMA4C SEPTIN9 SERINC1 SERPINA3 SERPINB3 SF3B4 SFXN1 SFXN2 SFXN4 SGPP1 SHMT1 SHPK SIGMAR1 SLC12A2 SLC12A9 SLC16A1 SLC1A5 SLC25A3 SLC25A5 SLC25A6 SLC27A3 SLC35E1 SLC35F5 SLC3A2 SLC7A5 SLMAP SNAP23 SNX14 SNX17 SPATA45 SPSB3 SRC SRGAP1 SRGAP2 SRPK2 SSR3 ST7L STAB2 STOM STOML1 STX12 STX16 STX18 STX6 STX7 STX8 SURF4 SYNGR1 SYNGR2 TAT TES TFRC THEM6 THRAP3 TLCD4 TM9SF1 TM9SF2 TM9SF3 TMCO1 TMED1 TMED10 TMED2 TMED3 TMED4 TMED5 TMED7 TMED9 TMEM131 TMEM131L TMEM154 TMEM161A TMEM163 TMEM165 TMEM171 TMEM177 TMEM185A TMEM219 TMEM259 TMEM33 TMEM59L TMUB1 TMX1 TMX4 TNFRSF19 TNFRSF1A TNRC6B TOMM70 TPCN1 TPCN2 TPST2 TRAPPC1 TRAPPC5 TRAPPC8 TRIM27 TTC17 TTC28 TTN TUBA1A TUBB2B TUSC3 TVP23C UBC UBE2D2 UFSP2 UPK3BL1 USP28 USP32 USP8 UTRN UXS1 VAMP2 VAMP3 VCP VDAC1 VDAC2 VDAC3 VIM VPS45 VPS4B VTI1B WDR11 WDR44 WLS YBX1 YES1 YIF1B YWHAG ZBTB33 ZCCHC2 ZDHHC18 ZDHHC21 ZMIZ1 ZNF408 ZRANB3

Column: mmc1.xlsx-Tabelle1-Gene_names
Caption: SILAC-labelled HEK293 cells overexpressing human TRPML3-YFP [25,51]. Proteomic datasets are available in the supplement (**Supplementary Table 1**)  Supplementary Table 1Raw data of SILAC immunoprecipitation experiments
Genes (722): AARS1 ABCB1 ABCF1 ABI1 ACACA ACBD3 ACLY ACTG1 ACTN1 ACTN4 ACTR1A ACTR2 ADCY8 ADO ADSS2 AHCY AHSA1 AIP ALB ALDH16A1 ALDH18A1 ALDH2 ALDH7A1 ALDH9A1 ALDOA ALDOC ANP32B ANXA11 ANXA6 AP3S1 APEX1 APRT ARAF ARCN1 ARF4 ARG1 ARHGDIA ARL1 ARL2 ARPC3 ATP1B3 ATP2A2 ATP5F1A ATP5F1B ATP5PB ATP6V0A1 ATP6V0A2 ATP6V0D1 ATP6V1A ATP6V1C1 ATP6V1E1 ATP6V1G1 ATXN10 ATXN2L AURKA AZGP1 BAG2 BAX BIRC6 BLVRB BOLA2 BSG BUB3 C1QBP C8orf82 CAD CALR CAND1 CANX CAP1 CAPNS1 CAPZA1 CAPZA2 CAPZB CARS1 CASP14 CAT CBR1 CBS CCAR2 CCT2 CCT3 CCT4 CCT5 CCT7 CCT8 CD2AP CDC37 CDC42 CDK1 CENPM CFL1 CIAO3 CKB CLCF1 CLIC1 CLTC CMBL CNIH4 CNN2 CNN3 COASY COPA COPS5 COPS7A CORO1C COX4I1 CPOX CPPED1 CRABP1 CRABP2 CRKL CS CSE1L CSK CSRP2 CSTA CSTB CTPS1 CTPS2 CTSD CTTN CTTNBP2 CUL3 CWF19L1 CYP4X1 DAZAP1 DBNL DCD DCTN2 DCTPP1 DDB1 DDX1 DDX17 DDX21 DDX41 DDX5 DDX6 DEK DENR DHX15 DHX9 DIABLO DLD DLST DMBT1 DNAJB11 DNAJC10 DNAJC2 DNAJC7 DNMT1 DNPEP DOCK7 DPCD DPYSL2 DPYSL3 DPYSL5 DRG1 DSC1 DSG1 DSP DUT DYNC1H1 DYNLL1 ECHS1 EDC3 EEF1A2 EEF1D EEF1E1 EEF1G EEF2 EFTUD2 EIF2S1 EIF3A EIF3B EIF3D EIF3G EIF3H EIF3I EIF4A3 EIF4G1 EIF5B EIF6 ENO1 ENO2 EPRS1 ERO1A ERP44 ESYT1 ETFB EWSR1 EXOC8 EZR FABP5 FAH FARSA FARSB FASN FBXO22 FHL1 FKBP3 FKBP4 FLAD1 FLNA FLOT1 FLOT2 FN3KRP FSCN1 FTO G3BP1 G6PD GANAB GAPDH GART GATD3 GBP1 GCN1 GEMIN2 GEMIN5 GFPT1 GGCT GIGYF2 GLO1 GLOD4 GLRX3 GLUL GMDS GMPS GNB1L GNPNAT1 GOT2 GPHN GPI GPX1 GPX4 GRB2 GRHPR GSDMA GSR GSTM3 GSTP1 GTF2I H4C1 HADHA HAGH HDAC10 HDAC6 HDGF HDLBP HMGCL HMGCS1 HNRNPA2B1 HNRNPA3 HNRNPAB HNRNPC HNRNPD HNRNPF HNRNPH1 HNRNPK HNRNPM HNRNPU HPRT1 HSD17B10 HSD17B4 HSDL2 HSP90AA1 HSP90AB1 HSP90B1 HSPA14 HSPA4 HSPA4L HSPA5 HSPA8 HSPA9 HSPD1 HSPE1 HSPH1 HUWE1 IAH1 IARS1 IDE ILF2 ILF3 IMPDH2 INPP5K INTS10 IPO4 IPO5 IPO7 IQGAP1 IRS4 ISOC1 ISOC2 ISYNA1 ITPA JUP KARS1 KATNAL2 KCNJ1 KDELR1 KHDRBS1 KHSRP KIDINS220 KIF14 KIF1A KIF2C KIRREL3 KLHL17 KPNA2 KPNB1 KRT1 KRT10 KRT14 KRT15 KRT16 KRT17 KRT18 KRT19 KRT2 KRT5 KRT6A KRT6C KRT77 KRT78 KRT79 KRT9 LAMTOR4 LANCL1 LANCL2 LAP3 LCP1 LDHA LDHB LIN7C LONP1 LRPPRC LRRFIP1 LSM14A LYPLA2 LYZ MAP4 MAPK1 MAPRE1 MAT2A MAT2B MATR3 MCCC2 MCM2 MCM3 MCM5 MCM6 MCM7 MCMBP MCOLN3 MDH1 MDH2 METTL2B MGMT MIF MPP1 MSH2 MSH6 MSN MT-CO2 MTHFD1 MTHFD1L MTPN MVB12A MYADM MYD88 MYH10 MYH9 MYO6 NACA NAGA NAP1L1 NASP NCKAP1 NCKAP5 NEDD1 NEK9 NHLRC2 NME1 NME3 NONO NOSIP NPC1 NPM1 NPM3 NSUN2 NUCLEOLIN NUDC NUDT16L1 NUP155 OAT OPA1 P4HB PA2G4 PABPC4 PAICS PALLD PANK4 PAPSS1 PARK7 PARP1 PAXX PCBP1 PCBP2 PCMT1 PCNA PDCD2L PDCD4 PDCD6IP PDE12 PDHB PDIA3 PDIA4 PDIA6 PEBP1 PEF1 PEG10 PELO PEPD PFAS PFDN5 PFKL PFKP PFN1 PFN2 PGD PGK1 PGLS PGM1 PHB1 PHB2 PHGDH PHLDB3 PIP PITHD1 PITPNB PITRM1 PKM PLD3 PLIN3 PLPBP PLS3 PM20D2 POLR2E POLR2H PP2D1 PPA1 PPAT PPIA PPIB PPIL1 PPP1CB PPP2R1A PPP2R2A PPP5C PRDX1 PRDX2 PRDX3 PRDX4 PRDX6 PRKAG1 PRKAR1A PRKCSH PRKDC PRMT1 PRMT5 PRPF19 PRSS3 PSMA2 PSMA3 PSMA4 PSMA5 PSMB1 PSMB2 PSMB3 PSMB5 PSMB6 PSMC1 PSMC2 PSMC4 PSMC6 PSMD11 PSMD12 PSMD2 PSMD3 PSMD4 PSMD8 PSME1 PSME2 PSME3 PTBP1 PTER PTGES3 PTPN11 PUF60 PYGL RAB14 RAB18 RAB21 RAB7A RACK1 RAD50 RAN RANBP1 RARS1 RBBP4 RBX1 RCC2 RECQL REEP5 RELT RFC3 RND3 RNF20 RNPEP RORC RPA1 RPL10A RPL11 RPL12 RPL13 RPL14 RPL17 RPL18 RPL18A RPL19 RPL21 RPL22 RPL23 RPL23A RPL27 RPL27A RPL30 RPL31 RPL35 RPL35A RPL38 RPL4 RPL5 RPL7 RPL7A RPL8 RPL9 RPLP1 RPN1 RPS11 RPS12 RPS13 RPS14 RPS15A RPS16 RPS18 RPS19 RPS2 RPS20 RPS21 RPS23 RPS24 RPS25 RPS27 RPS27L RPS28 RPS3 RPS3A RPS5 RPS6 RPS7 RPS8 RPS9 RRM2 RTCB RTRAF RUVBL1 RUVBL2 RYR1 S100A8 S100A9 SAE1 SDHA SDHB SEC22B SEC23A SEC23B SEC24A SEC24C SEC61A2 SEC61B SERBP1 SERPINB12 SERPINB3 SET SF1 SF3A1 SF3B2 SF3B3 SFPQ SHMT2 SKP1 SLC12A2 SLC16A1 SLC35B1 SLC35F6 SLX4IP SMAD2 SMAP1 SMC1A SMC2 SMC3 SMC4 SMURF2 SND1 SNRNP200 SNRPA SNRPA1 SNRPD1 SNRPD2 SNRPD3 SNRPE SNX19 SOD1 SPAG9 SPTBN1 SRM SRP14 SRP68 SRP72 SRPRB SRR SSB SSBP1 SSRP1 STARD13 STIP1 STK16 STOM STRAP SUGT1 SURF4 TADA2B TAGLN2 TARDBP TARS1 TARS2 TCP1 TGM3 TK1 TKT TMEM50B TMEM63B TMPO TMX1 TOP1 TPI1 TPM3 TPR TRAP1 TRIM25 TRIM28 TRIM65 TRIP13 TRMT10C TRMT112 TSN TTLL12 TUBAL3 TUBB TUBB2A TUBB2B TUBB3 TUBB6 TUFM TXN TXNDC5 TXNRD1 U2AF1 UBA1 UBA2 UBA6 UBE2I UBE2L3 UBE2L6 UBE2M UBE3A UCHL1 UGGT1 USP10 USP24 USP5 USP9X VAMP8 VARS1 VBP1 VCL VCP VDAC2 VIM VPS13D VPS28 VPS35 VPS8 WARS1 WBP2 WDR88 XPO1 XPO5 XPOT XRCC5 XRCC6 YARS1 YRDC YWHAB YWHAE YWHAG YWHAH YWHAQ YWHAZ ZNF207 ZW10

Column: mmc3.xlsx-TPCN1-Unnamed_1
Caption: notation into consideration [54]. Sources of identified interactors are referenced where appropriate and in **Supplementary Table 3**  Supplementary Table 3Meta-analysis of binary endolysosomal cation channel interactions
Genes (96): ALDOA ANXA1 ANXA2 ANXA3 ANXA4 ANXA5 ANXA6 ANXA7 AQP1 ATP1A1 ATP2A2 ATP6V0C ATP6V1C1 ATXN2L AUP1 BAG2 CAP1 CERS2 CHMP2B CHMP3 CHP1 CIP2A EIF3H ESYT2 FITM2 GDI2 GPHRB GRIK1 HACD3 HAX1 HSP90AA1 IST1 LAMP2 LMAN2 LMNA LPAR1 MRS2 MTOR MYH9 NUDT7 PGRMC1 PHB2 PMEL PNKD POPDC2 PPA1 PPP2R1A PRDX1 PRDX4 PRDX6 RAB11A RAB7A RCN2 RELCH SERINC1 SFXN1 SFXN2 SFXN4 SIGMAR1 SLC1A5 SLC25A5 SLC25A6 SLC3A2 SLC7A5 STX12 STX16 STX18 STX7 STX8 SURF4 SYNGR2 THEM6 TM9SF1 TM9SF2 TM9SF3 TMCO1 TMED1 TMED10 TMED2 TMED3 TMED4 TMED5 TMED7 TMED9 TMEM161A TMEM165 TMEM171 TMEM33 TNFRSF19 TNFRSF1A TPCN2 VCP VDAC1 VDAC2 VDAC3 VTI1B

Column: mmc3.xlsx-TPCN2-Unnamed_1
Genes (153): ACP2 AGBL5 ALDOA ANKRD27 ANXA1 ANXA2 ANXA3 ANXA4 ANXA5 ANXA6 ANXA7 AP3B1 AP3D1 AP3S1 APPL1 ARL8B ARRB2 ATP1A1 ATP6V0D1 ATXN2L AUP1 B4GALT5 BAG2 BAG6 BCAP31 BMPR1A CAP1 CD320 CERK CERS2 CLCN3 CPD CSNK1G3 DAGLB DDOST DENND6A DIP2A EBP EHD4 FBXO10 FGFR1 FITM2 GDI2 HACD3 HAX1 HBS1L HK3 HMGB2 HSP90AA1 LANCL1 LGALS3 LMAN1 LMAN2 LMNA LRP10 MAP2K7 MAPRE1 MRS2 MTOR MYH9 MYL12B NDFIP1 NOMO1 NOMO3 OCRL OSBPL11 PCDH9 PGRMC1 PHB2 PI4K2A PI4K2B PIGK PNKD PPA1 PRDX1 PRDX4 PRDX6 PTPRA PTPRD RAB11A RAB11B RAB14 RAB1A RAB1B RAB35 RAB5A RAB6B RAB7A RCN2 RELT RNF149 RPN1 RRAGB RTN4 SCAMP3 SCFD1 SEPTIN9 SFXN1 SFXN2 SFXN4 SHMT1 SIGMAR1 SLC25A5 SLC25A6 SLC3A2 SLC7A5 SNAP23 SNX17 STX12 STX16 STX18 STX6 STX7 SURF4 SYNGR1 SYNGR2 TES TFRC TLCD4 TM9SF1 TM9SF2 TM9SF3 TMED1 TMED10 TMED2 TMED3 TMED4 TMED5 TMED7 TMED9 TMEM154 TMEM165 TMEM33 TMX1 TPCN1 TRAPPC5 TRAPPC8 TSR3 TVP23C USP32 USP8 UXS1 VAMP2 VAMP3 VDAC1 VDAC2 VDAC3 VPS45 VTI1B WDR11 WDR44 ZDHHC18 ZRANB3
